Paper: PMC6547395
Gene lists read by software from the paper's tables and supplementary files (Rummagene). Names were converted to human gene symbols, whatever the organism studied; row order is not kept.

Column: asj-2018-0215.nxml--Genes
Caption: with Takara Ex Taq (Takara Bio, Kusatsu, Japan). The PCR primers are shown in **Table 1**  Primer sequencesOCT4SOX2KLF4MYCGAPDH
Genes (5): POU5F1, SOX2, KLF4, GAPDH, MYC
